Gene lists read by software from the paper's tables and supplementary files (Rummagene). Names were converted to human gene symbols, whatever the organism studied; row order is not kept.

Genes (11): ATF2, C3, CHCHD4, CYCS, FGF1, FGF2, NDUFA7, PPP2CA, RNF2, TFDP1, VTN
Column: main.pdf-5-Protein

Genes (44): ACBD6, AHSG, ALB, ALG9, ANGEL1, ATF2, C3, CD70, CHD9, CYCS, EIF4EBP2, FAM114A1, FGF1, FGF2, GC, ITIH2, ITIH3, KRT1, MAN2A2, MICOS13, MOCOS, MRPS21, NDUFA7, NIPA1, NSD3, NSL1, PDIK1L, PHYKPL, PRAF2, RFK, RGL3, RMDN3, RNF2, SHROOM2, SPATA20, TMEM131, TPCN1, USP37, WDR24, WDR41, XPC, ZHX2, ZNF71, ZNF829
Column: mmc6.xlsx-Up_GO2Protein-Gene_name
Caption: Multimedia component 6

Genes (29): ANGEL2, APBB1, B4GALT1, BAHD1, C19orf47, CHCHD4, CHKA, CNPY4, GPBP1, KRT2, MAP2K7, MAPK1IP1L, MAU2, MBD4, MED22, NFIA, NFIX, NRF1, PFKFB3, PIAS4, PLXNA1, PPP2CA, PTTG1, SCYL3, TATDN2, TFDP1, TIPE1, TPRKB, VTN
Column: mmc6.xlsx-Down_GO2Protein-Gene_name
Caption: Multimedia component 6

Genes (72): ACBD6, AHSG, ALB, ALG9, ANGEL1, ANGEL2, APBB1, ATF2, B4GALT1, BAHD1, C19orf47, C3, CD70, CHCHD4, CHD9, CHKA, CNPY4, CYCS, EIF4EBP2, ENDOD1, FAM114A1, FGF1, FGF2, GC, GPBP1, ITIH2, ITIH3, KRT1, KRT2, MAN2A2, MAP2K7, MAU2, MBD4, MED22, MICOS13, MOCOS, MRPS21, NDUFA7, NFIA, NFIX, NIPA1, NRF1, NSD3, NSL1, PDIK1L, PFKFB3, PHYKPL, PIAS4, PLXNA1, PPP2CA, PRAF2, PTTG1, RFK, RGL3, RMDN3, RNF2, SCYL3, SHROOM2, SPATA20, TATDN2, TFDP1, TIPE1, TPCN1, TPRKB, USP37, VTN, WDR24, WDR41, XPC, ZHX2, ZNF71, ZNF829
Column: mmc6.xlsx-all_GO2Protein-Gene_name
Caption: Multimedia component 6

Genes (15): ALB, ALG9, ATF2, C3, CYCS, FGF1, FGF2, KRT9, MAN2A2, NDUFA7, NSD3, PHYKPL, TPCN1, WDR41, ZNF829
Column: mmc7.xlsx-Up_Pathway2Protein-Gene_name
Caption: Multimedia component 7

Genes (9): APBB1, MAP2K7, NRF1, PFKFB3, PIAS4, PPP2CA, PTTG1, TFDP1, VTN
Column: mmc7.xlsx-Down_Pathway2Protein-Gene_name
Caption: Multimedia component 7

Genes (25): ALB, ALG9, APBB1, ATF2, B4GALT1, C3, CYCS, FGF1, FGF2, KRT9, MAN2A2, MAP2K7, NDUFA7, NRF1, NSD3, PFKFB3, PHYKPL, PIAS4, PPP2CA, PTTG1, TFDP1, TPCN1, VTN, WDR41, ZNF829
Column: mmc7.xlsx-all_Pathway2Protein-Gene_name
Caption: Multimedia component 7

Genes (33): ANGEL2, APBB1, B4GALT1, BAHD1, C19orf47, CHCHD4, CHKA, CNPY4, ENDOD1, GPBP1, KRT2, MAP2K7, MAPK1IP1L, MAU2, MBD4, MED22, NFIA, NFIX, NRF1, PFKFB3, PIAS4, PLXNA1, PPP2CA, PRRG1, PTTG1, RCBTB1, SCYL3, SMIM8, TATDN2, TFDP1, TIPE1, TPRKB, VTN
Column: mmc4.xlsx-Sheet1-Gene_name
Caption: Multimedia component 4

Genes (77): ACBD6, AHSG, ALB, ALG9, ANGEL1, ANGEL2, APBB1, ATF2, B4GALT1, BAHD1, C19orf47, C3, CD70, CHCHD4, CHD9, CHKA, CNPY4, CYCS, EIF4EBP2, ENDOD1, FAM114A1, FGF1, FGF2, GC, GPBP1, HYCC2, ITIH2, ITIH3, KRT1, KRT2, MAN2A2, MAP2K7, MAPK1IP1L, MAU2, MBD4, MED22, MICOS13, MOCOS, MRPS21, NDUFA7, NFIA, NFIX, NIPA1, NRF1, NSD3, NSL1, PDIK1L, PFKFB3, PHYKPL, PIAS4, PLXNA1, PPP2CA, PRAF2, PRRG1, PTTG1, RCBTB1, RFK, RGL3, RMDN3, RNF2, SCYL3, SHROOM2, SPATA20, SPATA33, TATDN2, TFDP1, TIPE1, TPCN1, TPRKB, USP37, VTN, WDR24, WDR41, XPC, ZHX2, ZNF71, ZNF829
Column: mmc5.xlsx-Regulated_list-Gene_name
Caption: Multimedia component 5

Genes (45): ACBD6, AHSG, ALB, ALG9, ANGEL1, ATF2, C3, CD70, CHD9, CYCS, EIF4EBP2, FAM114A1, FGF1, FGF2, GC, HYCC2, ITIH2, ITIH3, KRT1, MAN2A2, MICOS13, MOCOS, MRPS21, NDUFA7, NIPA1, NSD3, NSL1, PDIK1L, PHYKPL, PRAF2, RFK, RGL3, RMDN3, RNF2, SHROOM2, SPATA20, SPATA33, TPCN1, USP37, WDR24, WDR41, XPC, ZHX2, ZNF71, ZNF829
Column: mmc5.xlsx-Up_list-Gene_name
Caption: Multimedia component 5

Genes (32): ANGEL2, APBB1, B4GALT1, BAHD1, C19orf47, CHCHD4, CHKA, CNPY4, ENDOD1, GPBP1, KRT2, MAP2K7, MAPK1IP1L, MAU2, MBD4, MED22, NFIA, NFIX, NRF1, PFKFB3, PIAS4, PLXNA1, PPP2CA, PRRG1, PTTG1, RCBTB1, SCYL3, TATDN2, TFDP1, TIPE1, TPRKB, VTN
Column: mmc5.xlsx-Down_list-Gene_name
Caption: Multimedia component 5

Genes (51): ACBD6, AHSG, ALB, ALG9, ANGEL1, ATF2, C3, CD70, CHD9, CYCS, EIF4EBP2, FAM114A1, FAM117B, FAM124A, FGF1, FGF2, GC, HYCC2, ITIH2, ITIH3, KRT1, KRT9, LARP1B, MAN2A2, MICOS13, MOCOS, MRPS21, NDUFA7, NIPA1, NSD3, NSL1, PDIK1L, PHYKPL, PRAF2, RFK, RGL3, RMDN3, RNF2, SHROOM2, SPATA20, SPATA33, TMEM131, TMEM62, TPCN1, USP37, WDR24, WDR41, XPC, ZHX2, ZNF71, ZNF829
Column: mmc3.xlsx-Sheet1-Gene_name
Caption: Multimedia component 3

Paper: PMC9700269
